Gene lists read by software from the paper's tables and supplementary files (Rummagene). Names were converted to human gene symbols, whatever the organism studied; row order is not kept.

Genes (2376): NCALD, CFAP73, MATN2, IFFO1, RBM24, MYO15B, HOXD4, FOXA1, LINGO4, FOXD3, ELN, TNFRSF14, OXT, PCDHB7, MS4A18, SLC13A2, SLC12A7, TNS1, CAPN5, LDHD, BHLHE41, MRGPRF, TRABD2B, VAMP5, CRHR2, PHF1, KRT25, NLRP3, KRT18, CATSPERG, SPRY2, COL9A1, GPBAR1, SMIM41, KCNK2, DCX, CLDN5, CLIP3, CDH10, P4HTM, ACSS3, RGMA, ART4, PIGR, RNASE1, DCDC2C, KLF15, RAB3B, DOK6, ELOVL5, CFH, SSBP4, EMILIN3, KRT19, IQCN, GRB14, OSR2, LURAP1, SVOPL, LRRC4C, VSTM2A, C22orf39, SLC25A35, NFIX, F5, MMP27, RARA, TMEM97, ABCA8, MYMX, CCDC136, SLC46A1, SKAP1, NAGLU, SHF, MYL9, ADAMTS5, ITGA7, SPATA6, PLAAT5, CYB5A, C1orf226, PLEKHA4, ZNF385C, SRPX, LRRN4CL, RNF212, FCGR2B, FREM1, ECI2, DAB2, CXCL12, ALDH1A1, MXRA7, PHACTR3, GLP1R, MRAP2, ARL6IP5, FN3K, HOXB6, MYH14, ROR1, ELANE, ARHGEF40, ZCCHC2, EPHA5, TRIM2, FAM156A, DLC1, SYT15B, CFAP161, RHOU, HSD17B14, CD34, CERS1, PCDH19, TTC28, TLE6, GPM6A, ZSCAN18, NFIC, LAMB2, OAF, CCL8, MGAT3, HHATL, ABHD12B, FBLN7, GABRP, ST6GAL1, LOXL4, KCNJ12, KRT73, EGF, RILP, KCNH8, ZDHHC1, PLTP, ABCB5, CLVS2, SLC25A41, GRIN3A, HOXB4, DUSP4, LNP1, SCGB2A2, C5orf46, CA5B, SOBP, HID1, AJM1, RASD1, ZNF471, MYO7A, MTARC2, SYDE2, SORCS3, PNMA8A, ADRA1A, OLAH, ENPP4, ZCWPW1, IL34, CYB5R5, PLEKHA6, GJC3, PLXNA4, KIAA1755, CREB3L4, CSF1, HEATR4, NR1D1, HAAO, CHADL, SLC38A10, PPP1R3G, MTARC1, FRY, GVQW3, SPIN2A, DCXR, APOBEC3D, YBX2, APMAP, GRIA2, F13A1, TXNIP, MTURN, MPZ, BMERB1, ADRA2A, GABRB2, KIF26A, SNED1, ZEB1, ACACB, KLHL35, IGSF10, ALDH1L1, KRT86, ZNF835, SGCE, ANXA6, NPY5R, LRRC32, PTGIS, TTC6, ABCA6, SGCA, TMEM37, NEK11, MOGAT1, DDAH1, JPH2, SPMIP6, GXYLT2, SPARCL1, KCNIP2, TOX, PIK3R6, TMEM119, KIF17, HSPB3, NNMT, CYP1B1, CRLF1, SERTM2, COL9A2, HSD3B1, LEP, ALOX15, HYKK, SLITRK2, SCN4A, ALX4, KRT72, ATP8A1, CYP4X1, SEPTIN11, SMIM11, KCNK5, LAMC3, PNMA2, PDE9A, CD1B, SLITRK5, BRSK2, TNN, AIFM3, TSPOAP1, ANKRD53, KIF6, NENF, INSIG1, FBLN1, C1QTNF1, SLC16A11, GALNT13, FUZ, FZD7, CRY2, C1QTNF9, SYBU, MECR, PDGFD, CILP, CALHM5, FCGRT, TMEM47, INHBB, TOX3, TMEM8B, SCN4B, CD8B, PNPLA2, IL6ST, CFAP65, HAPLN2, ZNF423, ECRG4, MSTN, TMEM130, ASTN1, TSPAN4, LRRTM3, CAPS, PRKD1, FHL5, AQP7, CAPN9, SSPN, C10orf105, GDF2, CMTM5, OSR1, ALX1, PALM, BST1, ABCB4, RXRG, COCH, ARL2, ATP2B2, SPTBN4, DENND6B, DTNA, FMN2, SLC16A2, CX3CL1, TIMP2, GSTM2, ARHGEF38, MLPH, C1QTNF12, PRR5, SYNE3, NPHP1, CELF5, GPR12, MAN1C1, SYP, AGMO, GREB1, FLNC, PTPRQ, DCHS1, LIPE, KANK2, ISLR2, MAOB, CLDN8, SMARCD3, TNS2, GOLGA8M, DKK2, CIMAP1C, SLC17A7, FGF10, ADGRE5, TTYH1, ENO4, CLYBL, CHGA, TMEM139, ROPN1B, DIO3, MESP1, OTOGL, ID4, PTPRJ, SEC14L6, PLPP1, CRHBP, CDK20, RAB3C, H3-7, CASQ2, CAV3, PPM1K, DPYSL3, WSCD2, BEX4, NEDD9, MMP23B, TSPAN32, SMIM10, ABHD11, WIF1, CEP85L, HCFC1R1, CCDC146, PLA2G5, TMEM178B, ZXDB, ZNF454, DBP, RECK, PPP1R1A, CNTN2, SHC4, PLD3, FEZ1, OPRPN, TUBB4A, WDR93, PBX1, CFL2, TDRD10, KCTD16, FAM180A, JADE2, CD63, PDIA5, PIWIL2, BMP3, ZNF652, WNK2, NCAM2, PTN, FOSB, EDNRB, DGLUCY, JUN, PCDHB6, LRRC17, PRB2, PTPRT, CRYAB, TGFBR2, PCDHB16, FABP9, ABCC6, CXXC4, TPO, ZBTB12, DEPP1, MACROD2, ETNK2, AGT, ACSM6, CIDEA, IGF2, HOXB3, TLCD4, HIBADH, XPNPEP2, SUOX, SEMA3A, LRRN1, PARP10, GPER1, PLBD2, ENTPD6, C22orf31, JAM3, SFRP5, CLU, RAB6B, TBX15, DYNC1I1, PRKAR2B, HOXC6, TGFBR3, AHSP, RPRML, CAB39L, SLC35F1, CDK14, GPD1L, SSTR1, TMC4, ZNF703, LIPH, SLC27A6, NOVA1, HOXC4, COL1A1, HGD, LTBP4, FBN3, FGFBP2, CPO, TMEM52, NSUN7, TMEM232, CUX2, SGCD, PEMT, NAP1L2, PRKG2, VIT, FOXI1, ZNF428, MIPOL1, CREB3L1, KDELR3, LRRC2, ASCL4, ZNF667, PADI2, FSTL1, CC2D2A, HSD3B7, NPIPB2, OGN, ZBTB20, ADTRP, ADCYAP1R1, TMEM176A, IGFBP6, NPFFR2, GABARAPL1, KCNA2, TNIK, ITIH5, DENND2A, PIP5K1B, DGKG, C2orf72, AAMDC, TACC1, TRIM9, LMX1B, PRB1, RPH3AL, MROH8, FICD, CIMIP2B, PYCR1, BMP4, PTH2R, THRB, ITSN1, LHFPL6, ENHO, SLITRK4, DCN, PDZRN4, FAM184A, PATZ1, DDIT4L, CNR1, SCG3, PRRT4, TCEAL5, ACADL, ACO1, RAB3A, SULT1C4, MYRIP, CD248, HLCS, ST6GALNAC4, CHRD, ANKRD24, ACSF2, SEL1L2, LPL, PM20D1, AP2A2, JDP2, VWC2, FGFBP3, CCDC154, PCDHB4, CNN1, PAX6, ZHX2, GPR146, C10orf90, NPC1L1, MATN4, EMX2, KRT32, PTGES3L, LHCGR, SOX10, PLEKHG4, PTGFR, NBPF1, PAX1, LTC4S, SUSD5, RENBP, PYGB, COLEC12, CPQ, SLC46A3, DAPK1, MALRD1, TNXB, GOLT1A, ACAA2, HPSE2, GALR1, SLC27A3, AVPR2, GOLGA6C, B3GALT1, SLC29A1, SEMA3B, LIX1L, CUEDC1, NRG3, SLC4A5, RAX, ANO2, PLAAT3, TPM1, POU3F3, JPH4, COLGALT2, NRG2, CAMK1, NTRK2, RTN4RL1, GYG2, AKR1C3, MCRIP2, RND2, EBF1, SUCNR1, ZDHHC2, NRROS, ACTG2, LMO2, CCL14, CDH19, RTN1, PTPN5, TRAK2, ALDH1B1, PDGFRL, HPGDS, IL15RA, PGRMC1, STAT5A, TG, GABRA2, ASXL3, TMPRSS3, CARNS1, CCDC106, MUC12, PPP1R12B, DCD, NDRG2, DAGLA, HADH, LGI3, ACSS2, HSPB6, FOXI3, ABHD14A, FES, HRC, LDB3, HLA-DOA, SFRP4, PLEKHB1, ACAT1, ST8SIA1, RFTN2, ZNF546, SCX, GGTA1, SLC8A3, FRMD7, RNF228, SVIP, DEPTOR, TMEM150C, DHRS12, DGAT2, GDF11, TIMP4, PCDH8, CNTN4, GFRA2, ZNF208, MEOX2, NOG, RETREG1, PAX3, PPM1H, ADCY1, LGI4, CCDC40, B3GNT7, RNF180, ACP6, HMCN2, TSGA10IP, FITM2, VSTM4, LPAR1, CD1C, CD99L2, RASL12, AKAP1, LY6E, CYBRD1, ADGRB1, ARFGEF3, CLIC2, KRT28, ZNF768, CAND2, C3orf18, NPR1, ARHGEF6, SHISA4, SLC60A1, TBX18, PBXIP1, FCER1A, ENKD1, FCER2, RBP4, IFT140, DRC3, FGF14, ADH1C, CD8B2, NRXN2, IRX1, CHPT1, TMT1A, AQP2, KLF9, FBN1, BCAS1, ATP8B2, MAGEH1, OPHN1, CLGN, SOAT1, ADCY5, PLP1, SLIT2, GPD1, ENPP3, ZCCHC24, ARK2C, AMY2B, PLAAT4, HRCT1, PRDM16, FHL1, GPC3, EFEMP2, AQP7B, GADD45G, CPA1, PNKD, GALNT8, NNAT, KANK3, UGT8, DNAL1, N4BP2L1, TSPAN8, YJEFN3, CNTFR, FABP3, ADAMTSL1, RBPMS2, SATB2, AP3B2, NAALADL2, DMD, LOC102723475, MYL3, S100B, CADM2, TRIM50, PRKN, CPNE6, KIAA1614, PTGER2, LGALS2, F8, GLYATL1, CABP4, TSPEAR, AVP, SHH, SBSPON, FOXD4, CPED1, CRYM, CGREF1, ZNF620, CNPY3, SERPING1, ZNF843, TENM1, INMT, FAM149A, SLC7A2, PGR, IL16, PHYH, RADIL, RAB19, GK5, PRAF2, MKRN3, RSPO1, CBLN3, ADAMTS1, C14orf180, OXER1, PHYHIP, CFAP61, FAM13A, AGR3, RGS7, ACE, C16orf89, GAL3ST1, AKAP19, TRPC1, ABCA2, PTCHD1, STMN3, PECR, LRRC34, ULK4, ZXDA, TMEM240, COPZ2, VIM, CHAD, GPC4, PKN1, FRMD1, MVD, CFP, S1PR2, ICA1L, ZBTB16, GALM, KBTBD11, TMEM38A, MAST2, PTGDR2, HHIP, MAGEE1, HCAR1, DMGDH, MFAP5, GMPR, CGNL1, ELOVL3, ANO5, BIN1, LSP1, CLSTN2, TET1, NKX3-1, EPHA3, JPH3, CHID1, CYP3A4, RNF150, FZD9, ZNF582, PDE5A, ATF3, FBXO16, POLR3GL, TPSAB1, TRIM55, PARVB, STAC2, EPHX1, DLK1, CDON, NFATC2, CCDC170, GCNT1, TCEAL3, LOC124906892, KBTBD13, CRTAC1, PCDH15, CYP27A1, ROPN1, PCSK2, CHDH, CNTN3, KCNN4, RILPL2, SNRPN, SLC7A10, CAMK2N1, CD1A, ABCD2, ARHGEF25, TEKT3, ACSL5, ELAPOR1, LTBP3, PCDHGA4, RFPL2, ABCA9, LDLRAD4, TUB, GDPD5, PHKG1, F7, CCL21, MOCS1, ZC3H12B, GHR, REEP2, CBLN1, DNAJC4, UBXN11, CELF2, RETSAT, PRKAA2, CRB2, GNG2, THPO, GALNT16, CRTAP, TCEA2, KCNQ4, CCDC69, PCSK1N, ACSM3, CLSTN3, TMEM116, TLCD1, MUC5B, OTULINL, IVD, SV2B, EDN3, ABCD1, ADAMTS8, TMX4, CHST7, ABI3BP, MVB12B, RFX2, C1QTNF4, ASIC3, PRX, PCDH11X, LUZP2, PLPP4, TDRD5, CDH12, GFRA1, RASA4B, GPAM, HOXA10, FGFR1, HACL1, TCF7L1, ZNF677, DCST2, BMP5, GYPC, VSTM2L, APOE, ERN2, CST2, HTRA3, USP44, CSRP1, EIF4E3, SYNM, SIDT1, POFUT2, ADRB1, C1QTNF7, GPR173, ACOT1, IGSF11, RERG, C3, HLA-DQA1, SCARA5, C1orf115, CD33, ZNF844, AFF2, GDF10, CFD, SRL, MISP3, ARHGAP6, FBXO15, FCN2, NTN4, TSHZ2, PTPN18, HOXC9, FBLN5, ANKDD1A, PTPRU, FOXC2, DDR2, TMT1B, FNDC4, YPEL1, PITX2, BTBD8, MAGI2, CYP4F8, XKR4, LIMS2, LACRT, GRID1, LMOD1, CD302, GCHFR, ST3GAL4, TMEM143, PNMA8B, CAPS2, PABPC5, GRIA4, ELAVL4, POPDC2, POMGNT2, SDC2, TCEA3, CDH22, RNASE6, ACSM2A, TLR3, ENTREP1, ANKRD13B, GSTM5, KIT, FXYD1, CKMT2, SSC5D, SSC4D, PLCH1, EXTL1, RCAN2, C9orf152, C14orf132, IRS2, CLIC5, NCAM1, FFAR4, TMPRSS6, PACS2, CD70, CLMP, DNM3, TK2, MAP6, IFT38, OBP2B, DRC5, KRT71, DDC, RPS6KL1, ALCAM, AWAT2, C4BPB, KRT35, DNAI1, PPP1R36, ALLC, CCN3, NTNG2, KIF12, AADACL4, FXYD2, ENPP2, RBP5, MYDGF, PPARGC1A, SULT1C2, SARM1, LRP1, ADAMTS15, FRZB, DTX4, SCCPDH, SLC26A7, KRT40, NME5, ZNF382, FAM3B, PPIL6, SCGB3A1, ADGRG2, PTH1R, FSIP2, YPEL4, DAAM2, ZMAT1, SLC43A1, CNKSR2, MAPK4, SCN9A, SPEG, CCSER1, DSCAML1, CDC42EP4, FADS2, MUCL1, ACADS, ARHGEF26, NUCB2, CFAP410, FBXL22, APOD, SLC2A4, UPB1, GALNT15, TLDC2, GSG1L, MYH7B, LONRF1, KLHL4, KRTAP17-1, RLN2, KISS1, CPB1, TAGLN, MYADM, SAMD4A, SERPINA5, GPRASP1, GJC2, CMTM7, PODN, ACCS, SHROOM3, RDH5, COL25A1, ENPP5, FGL2, AKR1E2, ATP1A2, DMBT1, ZFPM2, KCTD12, SLC26A2, PDE2A, PIK3R1, ADH1B, AKR1C1, TPCN1, CAVIN1, TMEM132E, ZNF214, GARNL3, MRC1, GPR27, MEST, LARP6, KLRF1, CYP1A1, MGST3, SERHL2, MYLK, SORBS1, CIMAP3, TSPAN7, DDX25, SERPINF1, KCNMB1, ENPP1, RNF175, WHRN, SLCO4C1, STXBP6, CYB5R3, GRIN2A, ZNF536, IGFBP5, SLC26A4, TMPRSS5, UCHL1, OXGR1, AFF3, DHRS3, BEND7, GLYATL2, SCN2B, ADRA2C, TLR4, RTL5, CCL23, ANGPTL1, SLC2A10, TMEM25, NUMBL, CENPV, EFEMP1, FRS3, RGN, P2RY12, SORCS1, CD81, CCBE1, SLC6A16, SLC26A3, TUBA1A, RRAS, SCN7A, KRT77, ASB9, RASGRF1, SAXO4, CLCNKB, SLC4A10, FGF16, LRP3, PSAPL1, DPYSL2, TSPYL5, NLGN3, SLC22A31, NPM2, ATP6V0A4, MAPK8IP1, ROR2, CRISP2, EFCC1, GSTM4, DACT2, PXYLP1, VEPH1, HIF3A, TRAPPC6A, ITGA9, CORO2B, SLC49A3, WIPF3, MLXIPL, GRIN2C, LOC102724023, PLA2G2C, NRSN2, WFDC2, SLC14A2, GAL, SYPL2, TMOD1, STAB2, GNG7, P2RX1, KRT83, ALDH6A1, PLIN2, TOGARAM2, CHCHD10, STK32A, RHOB, PDK3, NTN1, NGFR, SLC25A34, GLRB, CRIP3, KRT85, CCDC85A, BEX2, FGF9, SCUBE3, SHC3, ZBTB10, CHKA, CRACR2B, PPP2R2B, HSD11B2, QPCT, MAGEA11, ARMCX1, KY, MISO1, SPHKAP, PON3, NLGN1, DDO, FOXL2NB, NXF3, CDHR3, SYNDIG1L, TLN2, PROS1, HEXIM2, SLC25A23, THBS3, PCBD1, POU2AF3, NFIA, CCDC30, LEFTY2, ZNF676, GAS2, MELTF, INSYN1, PDE1A, MAS1L, WDR17, AWAT1, ZP1, FASN, COL14A1, ANTXR1, CNIH3, TCTN1, PNMA6A, SMIM1, LYRM9, CLDN3, PCDHB11, ROBO3, FAHD2B, EDA, HIRIP3, BCAT2, EMP3, PDZD4, RHEX, MUSK, TACR1, LDLRAD2, STXBP5L, HLF, FGF2, A4GALT, CMTM3, DNM1, SP5, PTPRS, CIITA, APOL3, VEGFB, DMRT2, DPP4, FAM161B, ADAM33, MICU3, GATA6, KRT27, LSMEM2, SELENOM, ACSM1, SNORC, OLFM1, ABCA3, SLC16A4, KRT7, CAMK2B, SNCG, ABCC9, TRARG1, ADAM22, AK5, TIMD4, ZNF135, KCNAB1, TMTC1, GSN, COL26A1, KRT79, NAP1L3, TMEM100, SLC47A1, SLC25A18, PPP1R14A, CYP46A1, ZNF853, FABP7, UNC13C, TMEM176B, PDE4A, CALHM2, C13orf42, MCF2L, HSD11B1, FGF13, KLF14, UBIAD1, BEND5, CFAP107, CBFA2T3, PXDC1, TNMD, NTRK3, NRXN1, C3orf70, ADAMTS10, TACR2, LRRC51, DSEL, ECM2, ACBD4, TSPAN1, TRAPPC3L, KLB, DCLK1, PLN, ACTA2, LMX1A, THRSP, C1QTNF2, CTSH, DISP1, CHRDL1, SERP2, L3MBTL4, IRAG1, SLC1A7, SPAG6, ABCA4, SERPINA9, LCA5, FUT9, ERICH2, KAZALD1, STKLD1, ST6GALNAC5, TMEM140, GHDC, PIWIL4, MITF, QPRT, CRISP3, TBC1D16, PDZRN3, C1R, NBEA, MARVELD1, CACNB2, NTN5, SYNPO2, MEGF6, RAB3IL1, UBA7, PMP22, MYRF, CLEC4F, IL17D, CYP2U1, STUM, MYH3, BEST1, PAK3, REPS2, PXMP4, RUSC2, EGR2, SLAIN1, FAM133A, OLFML1, TBC1D5, LRRC18, DGKB, FERMT2, MLC1, STAC, MFAP4, SGCG, TPSD1, DNALI1, AKAP12, PLAG1, DDAH2, CACNG4, METTL24, SLC29A3, DNAAF8, ADGRA2, PDE6A, CHD9NB, EVC2, LRPAP1, MRGPRE, SEMA3E, PFKFB1, TPSB2, AQP1, C8orf48, TRIM36, LGALS12, COL1A2, CACNA2D2, CA6, SORBS2, TMEM63A, CNRIP1, MAOA, NFIB, FAM110D, DOK7, HABP4, RGS6, SYT13, CCDC107, PEBP1, ARMCX4, CCDC141, BCL2, NUPR1, ASS1, CEP126, ZNF575, FA2H, FAM241B, PLAC9, PDLIM3, PTGER4, MAP1LC3C, PNMT, ERBB4, HIC1, MUC20, DNAI7, SEC14L4, PGM5, SHOX2, FIGNL2, PKDCC, PIEZO2, DPYS, C1GALT1C1L, CBX7, GPRC5B, CREB5, HAO2, FXYD7, TAPBPL, PLCXD3, OMD, SLIT3, JAZF1, CHRM1, CD207, GAP43, ALOX15B, B3GALT5, CSN1S1, CLEC10A, NOP53, FZD4, TMEM200B, ACSM2B, PYGM, ADD2, CMA1, FAM53A, ACVRL1, ZNF483, NHLRC4, NEURL3, DYNLL2, ZNF774, SCGB2B2, IL17REL, SLC9A2, SLC25A20, GABRG3, RBMS3, HSD17B13, CRIP1, NAP1L5, CTTNBP2, BTC, MRAS, CD1E, LOC728743, SOD3, CILP2, HEXA, CLDN10, ZNF578, TF, RGL1, CAPN6, EFHD1, ASPNAT, PMP2, CDH2, DIXDC1, GNAZ, AGPAT1, DTX1, SHISA3, DHRS2, PDK4, ST3GAL5, RIN3, WASF3, SEPTIN6, PDZK1, SCTR, HLA-DQB2, BAIAP3, EGR1, ZNF34, WSCD1, RAB33A, RNF125, CLCNKA, PCTP, ATOH8, CCDC89, SLC9A9, CD200R1, MAP1A, SLC22A17, NRK, TMEM108, PRDM5, TSPYL2, MUC1, LONRF2, HFM1, NAALADL1, GKAP1, CDH7, PRDM8, MICOS10, FAR2, SPAG8, FIBIN, CADPS, SLC19A3, TMEM63C, ENTREP2, WFS1, ZFP2, RUNX1T1, RIMS4, UGT3A2, TMEM98, PKLR, SEMA3D, KCNQ1, MAPK10, DBN1, LRRC26, ZBED3, VEGFD, LVRN, SFRP1, PTCH1, GPT, PNLDC1, ELAPOR2, TPPP3, SNCA, C16orf86, ADAM32, PLLP, SLC25A45, KCNA1, COL21A1, KRTAP11-1, ZNF583, TMEM266, PIP, PTGER3, RARRES1, TERB2, SFTPC, ANKRD33B, COL20A1, APOC1, FAM228B, NDNF, PON1, RERGL, PCOLCE2, SLC16A8, TFF3, WFDC3, DES, SAMD13, PACRG, ARMCX3, MC5R, CABLES1, C7, TMEM273, BRINP2, TCF23, SHE, ADD3, NDN, LIFR, PEG3, SMIM10L2A, MRGPRX2, PRB3, SLC25A4, SMOC2, RNASE4, OLIG3, DNAH6, SLITRK3, SELENBP1, LHFPL1, ICAM2, MAPK8IP2, FKBP9, OSGIN2, SOX8, TSKU, GREM2, RIMS1, ACOX2, NR1H3, DPEP1, SERTM1, CHI3L1, L1CAM, PTX3, NT5M, FARP1, IGFALS, CES1, MAP1B, SCUBE1, SLC41A2, PKHD1L1, NR2F1, ACSBG1, PRR15, MT1M, FOXO6, RHPN2, C11orf96, FGD5, HS6ST3, VASH2, ZNF418, GNE, ITM2A, CSDC2, AXL, ACSM5, PRDM6, RAI2, TCF7L2, TMEM178A, NPY1R, ADM5, SLC27A5, CRACR2A, AKR1C2, PRKAG3, ALKAL2, HLA-DQB1, SEMA6A, IRS1, NXPH3, MED12L, NIM1K, GLUD2, PPP1R1B, FKBP5, NXNL2, TIMP3, SYT12, SH3BGRL2, MAMDC2, ADRA1B, APBB1, LMO3, CHRNA2, CSRNP1, SCRG1, CYP21A2, ABHD8, KHK, ACADSB, PRR33, BOC, FUCA1, SLC14A1, SYNE4, SCN1A, NTS, PLIN5, CRMP1, IL17RD, PKD1L2, RHOXF1, SGSM1, ZDHHC15, KCNB1, SOX5, TM6SF1, MYOC, FTCDNL1, DNASE2, GUSB, CTNND2, FOXD2, BRINP3, SOWAHA, PIGT, SGCZ, CCL13, SLC66A3, BCAM, MRPL24, MAP1S, SLC27A1, LST1, SPTBN1, THRA, TSPAN18, EXOC3L4, ATP1B2, FAM86B2, ADIPOQ, VSIG4, GALNT12, FOXI2, SPEF2, HOXB5, SPOCK1, FABP4, FAM174B, FAM234A, NUDT16, ZNF737, CPE, SLC27A2, NAALAD2, TNFSF13, KCNS2, FBP2, CTSG, ACKR1, RASL11A, CCM2L, P2RY4, SELENOP, ADORA1, LOX, ADHFE1, TAFA5, MYH11, PRLR, NIPSNAP3B, AMIGO1, RGS16, LINGO2, CDKL2, RGS22, HOXB8, FOLR1, ADCK1, S100A4, NPAS3, ECSIT, ACSL1, CCDC180, CYP11A1, CCDC149, ANGPT4, NTF3, ALDH3B1, ARHGAP20, ESRRG, WDR72, HLA-DRB5, PELI3, FADS1, SP4, C17orf113, ASTN2, F10, KIAA1549, MYEF2, LHX2, GABBR2, PYROXD2, MACROD1, RABL2A, HLA-DPA1, RAPGEF3, DRP2, ZNF438, KLHDC9, PKIB, CTSK, SAXO2, NR4A1, MS4A4E, MLF1, PKHD1, CORIN, PEX11A, ATP6V0E2, ROPN1L, FZD8, GLIS2, BCHE, PLEKHH1, CD320, DNASE1L2, MGP, GLI2, NIBAN1, PNPLA7, KBTBD12, GLI1, KATNAL2, FBXO32, ACKR5, CIDEC, ZNF358, ACOT4, PLA2G4C, PLEKHD1, PRUNE2, NAAA, CLEC3B, SEZ6L, MMP17, ICA1, PRCD, ALDH1A2, CDO1, LRCH2, BTNL9, ZNF610, ZIC1, TMEM35A, ELMO1, CCN5, GLIPR2, MORN5, SLC1A2, RELN, NMUR1, IGF1, RORB, RBM20, POU6F1, CHRM3, ADAMTSL3, HMGCLL1, UBE2D4, THBS4, ITGBL1, TMEM255A, CPNE9, GAS6, ZBTB47, ESR1, PI16, CACNA2D4, TLL1, ME3, SVEP1, ATP2A3, SIGLEC11, HSPA12B, GPR17, CHCHD6, HS3ST4, ACHE, GABRB3, SMIM22, TESC, C11orf21, ADH4, FAHD2A, LHFPL7, SHC2, NPTXR, RNF130, CCDC80, PER1, PRELP, GPRASP2, TAFA2, DPT, SURF1, TMEM170B, NALCN, NINJ1, MAPT, VPS37D, SFRP2, FAM47E, LPO, CKB, NYAP1, ZFHX2, SH3BP4, CMBL, CPEB1, EPHA6, LRRC49, TPPP, PLIN4, OLIG1, MYOM1, SLC25A42, KCNT2, SLC13A3, FAM221A, FOXL2, GRIA1, RGS9BP, FYN, ARMC12, CAVIN2, SCARA3, ZSCAN4, NKAIN3, PLIN1, TSC22D3, NR4A2, EVA1C, DACT3, ANGPTL7, EPB41L1, GOLM2, AARD, SOX13, ZEB2, TTLL1, PLPP3, PAMR1, ANO1, UVRAG, SRGAP3, APOLD1, SNX8, HEPACAM, RASGEF1C, UST, ABHD14B, GAA, NCMAP, SIL1, TMCO4, EPB41L2, TMDD1, EMILIN2, PRRG3, IL11RA, TTC38, TSPAN33, RASD2, ATP6V1B1, TCEAL2, HAND2, IFT122, COL28A1, FTO, PLA2G2A, CCDC194, CD300LG, HOXB2, DNER, SEMA3G, LDOC1, TTC36, NEGR1, CES3, NWD1, ZNF415, TMEM213, KLF2, IGSF9B, KRT74, NACAD, PRIMA1, DMBX1, ADGRL3, MYOM2, SMCO4, CACNB1, PCDH9, HSPB7, FAM81A, SPADH, HDAC9, MMRN1, AMPH, VTCN1, HLA-DRA, LGI2, AIFM2, GPC6, SCRN2, KRT81, ASPA, ORMDL3, COL6A6, ANTXR2, RYR2, PODXL2, ACTC1, PLEKHF1, ABCC8, CA11, FXYD6, VIPR2, TPM2, FAM229B, GPX4, ADCY2, SPDEF, MYOCD, CCL19, BHMT2, TDRD12, GFRA3, ZIC4, KLRF2, FAM180B, AOC3, FAM228A, GLDN, MAN2B2, FAM234B, TMPRSS2, MOGAT2, ECEL1, LRP5, SYN2, ABHD1, MSRB3, UBXN10, CNTN6, RAB9B, WFIKKN1, SCGB1D2, TRHDE, STARD9, SCN11A, FBP1, GREB1L, FNDC5, AGTR1, DRC8, LRIG1, AGR2, DIPK1C, FOXC1, CP, ERGIC1, CAPN13, SH3KBP1, MYO16, ITPRID1, CRAT, SIGLEC8, HOXB7, CSMD1, LEPR, SLC8A1, ACADM, SGK2, PCP4, CADM3, TLE2, COL8A2, MPV17L, ECI1, LRRC63, SULT1A2, IRX6, KCNA6, OPCML, PGPEP1, ZC2HC1C, NUCB1, TTR, CPZ, AGBL4, AR, PCCB, LIPC, STK33, KCNK15, TNFSF12, TEF, VGLL3, P2RY14, SIX3, TMEM132C, ANKS1B, FBLN2, CCDC160, PEX5L, ABCA10, MPP2, ARC, WDFY4, FAXDC2, MSX1, MCRIP1, GPR37L1, EMID1, AOX1, NR3C2, ITGA8, DCAF12L2, USH1C, BCKDHB, CFTR, APH1B, PID1, ADCY8, MAT1A, ADGRD1, CD151, NINJ2, RANBP3L, TFAP2B, SALL2, KCNMA1, MYEOV, NFAM1, REEP1, ZNF501, SLC4A4, MSH4, IL18BP, NRIP2, CCDC158, PNPLA5, PLCB4, BEX1, PAPPA2, ANGPTL5, CNDP1, ATP1B1, AADACL3, LGR5, CTSF, RPRM, JUND, GPIHBP1, ALDH5A1, PEBP4, RGS9, ZG16B, TAMALIN, FMO5, SYNE1, FAM107A, CD74, MPPED2, LFNG, SLC15A3, CLDN11, RASSF9, ASIP, ANG, SLC25A29, NRN1, ISYNA1, RCOR2, GASK1A, TJP3, GRIK3, TRIL, ZNF385D, AGFG2, ILDR1, CPAMD8, MBOAT1, MSMB, WDR88, AGPAT3, CPVL, COX7A1, PLSCR4, SMOC1, TMEM221, GPR34, PTCH2, CDNF, CBX6, HSD17B11, SLC45A1, INSM1, FBXL7, STMN2, SPINK2, FHIT, PDE8B, CYSTM1, FCGBP, AMOT, PARD3B, LRRC75A, LAMA2, ATP10A, LYVE1, SLC12A2, HMGCS2, ZNF704, TBC1D24, SPX, SIK2, HOGA1, MARCO, PARD6A, PRG4, LYPD6, TMEM229B, BEX5, FRRS1L, B4GALNT2, G6PC3, PPARG, ARHGAP44, KIF7, C12orf57, SLC26A1, LILRB5, LGI1, PCCA, TSPAN2, NEFH, EID3, MANEAL, RNF112, ARID5A, PPP1R9A, SOX3, CLEC2A, OLFML3, PHYHD1, GGT7, FAM117A, PLPP7, PELI2, MT1X, CSF1R, ANKFN1, VASN, AXDND1, ZNF275, GALNT17, KRT8, LRP1B, GDPD1, HUNK, BST2, HNMT, SYT1, CCDC102A, MUC7, IL17RB, CCDC74B, PRR15L, RGL3, TTYH2, QRICH2, SRPK3, ASIC2, CLDN19, SCARB1, JADE1, CYP4V2, MT1A, PPM1M, LRFN5, SCGB2A1, NEK8, DGAT2L6, IQGAP2, ACOT2, SBK1, CFAP263, GULP1, RASL10A, SORBS3, ADRA2B, C6, RSPH1, LRRC10B, CLPSL2, LMCD1, FGFRL1, ATP13A5, GRIK5
Column: DataSheet4.xlsx-Down_skin-ensembl_ID

Paper: PMC12620202 (part 2 of 5)
